Paper: PMC11663184 (part 2 of 2)
Source: Rummagene, which extracts columns of genes from supplementary tables. Genes are given as human symbols even where the study used another organism, and not in the table's order.

Column: 10238_2024_1525_MOESM1_ESM.xlsx-S1_3-Table_S1_3_Differentially_expressed_genes_for_NEAT1_high-_and_low-expressed_samples
Genes (1301): AAMP AAR2 AARS1 ABCC3 ABI3 ABL1 ACADS ACOT7 ACP5 ACSL5 ACTR1A ADAMTS2 ADAR ADCK2 ADGRA2 ADIPOR1 ADISSP ADPRS ADRA2C ADRM1 AEBP1 AFTPH AGPAT1 AGR3 AGTRAP AHCY AHSA1 AIF1 AIMP2 AKIRIN1 AKIRIN2 AKR1B1 AKR7A2 AKT1 AKT1S1 AKT2 ALAS1 ALDH18A1 ALDH2 ALDH4A1 ALDOA ALKBH7 ALOX5AP ALYREF AMFR ANAPC13 ANAPC16 ANKRD10 ANKRD13D ANKRD49 ANKRD52 ANO9 ANP32E ANXA6 AP1B1 AP1M2 AP1S1 AP2A1 AP2M1 AP2S1 AP3D1 APEH APEX1 APEX2 APH1A APMAP APOE APP APRT AQP1 ARAF ARF1 ARF3 ARF5 ARGLU1 ARHGAP12 ARHGDIA ARL14 ARL4C ARL8A ARPC1A ASF1B ATF5 ATF6B ATG9A ATIC ATN1 ATP13A2 ATP1A1 ATP5F1B ATP5F1D ATP5ME ATP5MG ATP5MJ ATP6AP1 ATP6V0D1 ATRX AURKB B3GALT6 B4GAT1 BAG6 BAK1 BAZ1A BCAR1 BCAT2 BCKDK BCL2L12 BCL7B BCL9L BGN BIRC5 BLTP2 BRK1 BSG BSPRY BTBD2 BTF3 BUD31 BYSL C11orf68 C19orf53 C1QA C1QB C1QBP C1QC C1R C1S C1orf198 C5AR1 C5orf15 C8orf33 CACYBP CALM2 CALM3 CALR CALU CANT1 CAPG CAPN1 CAPN5 CAPN8 CAPNS1 CARM1 CBX4 CBX5 CBX6 CCAR1 CCDC124 CCDC97 CCL20 CCL4 CCNA2 CCND3 CCNL1 CCNL2 CCT3 CCT4 CCT5 CCT7 CCT8 CD14 CD248 CD276 CD2AP CD320 CD4 CD55 CD59 CD74 CD81 CD99 CDC16 CDC20 CDC25B CDC34 CDC37 CDC42EP1 CDC42EP4 CDCA4 CDCA8 CDK16 CDK4 CDK9 CDKN1A CDT1 CENPB CENPM CERCAM CERS2 CFL1 CHCHD3 CHERP CHID1 CHMP1A CHP1 CHPF CHPF2 CHST11 CHST14 CIAO2B CILP CIRSR CISD3 CITED2 CIZ1 CKAP4 CKS1B CLEC11A CLIC1 CLIP2 CLK1 CLK2 CLPP CLPTM1 CLPTM1L CLUH CMPK1 CMTM3 CMTM4 CNN2 CNN3 CNOT1 CNP CNPPD1 CNPY3 COASY COL18A1 COL1A1 COL1A2 COL5A1 COL6A2 COL6A3 COL8A1 COLGALT1 COMMD6 COMP COMT COPE COPRS COPS7A COPZ1 CORO1C COTL1 COX6C COX7B CPXM1 CRAT CRB3 CREB3 CREB3L1 CREBZF CREG1 CRTAP CS CSF1 CSF1R CSK CSNK1G2 CT83 CTDNEP1 CTDSP1 CTDSP2 CTSZ CTXN1 CUEDC2 CWC15 CWF19L2 CXXC5 CYB561 CYB5R3 CYBA CYC1 CYGB CYP3A5 DAD1 DAG1 DARS1 DAZAP2 DCAF7 DCTD DCTPP1 DDC DDOST DDRGK1 DDX17 DDX23 DDX39B DDX49 DDX5 DDX54 DDX56 DDX60 DEGS2 DESI2 DGCR2 DGCR6L DHX9 DLST DNAJA1 DNAJC5 DNAJC8 DNASE2 DOLK DPP7 DRG1 DTX2 DTYMK DYNC2I2 DYNLT1 E2F1 E2F4 ECE1 ECHS1 ECI1 EDEM2 EEF1A1 EEF2 EFEMP2 EFHD2 EFTUD2 EGR1 EIF3B EIF3D EIF3G EIF3I EIF3J EIF3K EIF3L EIF4A2 EIF4G1 EIF4H EIF5 EIF5A EIF5B ELK1 ELN EMD EMILIN1 EMP3 ENDOG ENO1 EPHB2 EPHB4 EPN1 ERF ERI3 ERLIN1 ERN2 ERP29 ESAM ESF1 ESYT1 ETV7 EXOSC5 F11R F2R FAM20C FAM32A FAM43A FAR1 FARSA FASN FBL FBLN1 FBLN2 FBN1 FBRS FBRSL1 FBXL14 FBXO6 FBXW5 FCGR2A FCGR3A FCGRT FEN1 FH FHL3 FKBP4 FKBP8 FLII FLOT2 FN1 FNBP4 FNDC1 FOLR2 FOXM1 FPGS FPR3 FTH1 FTL FURIN FXYD5 FZD7 G6PC3 GAA GADD45GIP1 GALNT2 GALNT3 GALNT7 GANAB GAPDH GATAD2A GBA1 GCN1 GCNT3 GDI2 GET3 GGT5 GINS2 GIT1 GLB1 GLMP GLRX5 GLUL GLYR1 GM2A GNA12 GNAI2 GNAQ GNB1 GNS GOLGA4 GOLGA8A GOLGB1 GORASP2 GOT1 GOT2 GPAA1 GPI GPKOW GPR108 GPS1 GPSM3 GPX1 GPX4 GRAMD1A GRB2 GRN GRWD1 GSTK1 GTF2F1 GUCD1 GUK1 GUSB GZMB H1-10 H1-4 H2AX H2AZ2 H2BC12 H3-3A HACD3 HADHA HAX1 HCFC1 HCFC1R1 HCK HDGF HDGFL2 HES6 HEXB HEYL HIGD1A HLA-C HLA-DPA1 HLA-DQA1 HLA-DQB1 HLA-DRB1 HM13 HMGA1 HMGN2 HMGN3 HMOX1 HNRNPA0 HNRNPA2B1 HNRNPAB HNRNPC HNRNPDL HNRNPF HNRNPH1 HNRNPK HNRNPL HNRNPM HNRNPUL1 HPS6 HS6ST1 HSD17B10 HSD17B14 HSF1 HSPA8 HSPBP1 HSPE1 HTRA1 HTRA3 HUWE1 HYOU1 ICAM1 ICMT IER5L IFI35 IFI44 IFITM1 IFNGR2 IFRD2 IGFBP2 IGFBP4 IGSF8 IL18 ILF2 ILRUN IMP4 IMPDH2 INTS1 INTS15 IP6K1 IRAK1 IRF2BP1 IRF2BPL ISLR ISOC2 ITGB2 ITGB5 ITGB6 ITM2C ITPK1 JMJD8 JPT2 JTB JUNB KARS1 KCNK6 KCNQ1 KCTD5 KDELR1 KDM1A KEAP1 KHDC4 KHDRBS1 KHSRP KIAA0930 KIAA2013 KIF1C KIFC1 KLF13 KLF16 KLF3 KLHDC3 KPNA2 KPNB1 KTN1 KXD1 LAGE3 LAMC1 LAMTOR5 LAP3 LAPTM5 LARP7 LASP1 LDB1 LENG8 LGMN LIPH LMAN2 LMF2 LMNA LMNB1 LMNB2 LMO7 LONP1 LOXL1 LPCAT1 LRP1 LRP10 LRP3 LRRC32 LRRC42 LRRC59 LRRC61 LRRFIP1 LSM14B LSM2 LSM4 LTBP2 LTBR LUC7L3 LYPLA2 M6PR MAD2L2 MAF1 MAGED2 MAN2B1 MANBAL MANEAL MAP1S MAP2K2 MAP4 MAP7D1 MAPK1 MAPK3 MAPK6 MAPKAPK2 MAPKAPK3 MARCKSL1 MARS1 MARVELD1 MAZ MBNL2 MBOAT7 MCAT MCM2 MCM3 MCM4 MCM5 MCM6 MCM7 MCMBP MCRS1 MCU MDH2 MEA1 MECOM MED16 MED29 MEPCE MEST MEX3D MFAP2 MFGE8 MFSD12 MGAT1 MID1IP1 MKI67 MKNK2 MLEC MLF2 MLLT1 MLPH MLST8 MLX MMP14 MMP15 MMP2 MOGS MPDU1 MPG MPHOSPH8 MRC2 MRPL10 MRPL28 MRPL34 MRPL37 MRPL39 MRPL4 MRPL40 MRPL44 MRPL45 MRPL49 MRPL54 MRPL58 MRPS12 MRPS18A MRPS18B MRPS2 MRPS21 MRPS34 MSRB1 MST1R MT-ATP6 MT-ATP8 MT-CO1 MT-CO2 MT-CO3 MT-CYB MT-ND1 MT-ND2 MT-ND3 MT-ND4 MT-ND4L MT-ND5 MT-ND6 MTA2 MTCH1 MTDH MTPN MUC1 MUC3A MUC4 MUL1 MXRA8 MYD88 MYDGF MYH9 MYO1C MYO6 NABP2 NACC1 NAGA NAPA NAXE NCAPD2 NCAPH2 NCLN NCOA5 NCOR1 NCOR2 NDFIP1 NDN NDUFB1 NDUFB11 NDUFC2 NEK6 NELFB NELFE NFE2L1 NFIB NFIX NFKBIZ NGRN NHP2 NIBAN2 NINJ1 NIPSNAP1 NKG7 NME4 NOA1 NOB1 NOC2L NOC4L NOLC1 NONO NOP53 NOTCH1 NPC2 NPM3 NR1H2 NRBP1 NRM NRSN2 NSRP1 NT5DC2 NUCB1 NUDC NUDT4 NUP188 NUP210 NUTF2 NXT1 OAF OCIAD1 OGDH OGT OLFML2B OLFML3 ONECUT2 ORAI1 OS9 OST4 OTUD5 P4HB PABPC1L PABPC4 PACSIN2 PAF1 PAFAH1B3 PAIP1 PAK4 PALM PAQR4 PARD6B PARP1 PATZ1 PBDC1 PBX2 PCBD1 PCBP1 PCNA PDGFRB PDIA4 PDIA6 PEA15 PEF1 PEPD PES1 PFKL PGAM1 PGAM5 PGAP6 PGD PGGHG PGK1 PGLS PHB1 PHB2 PHC2 PHF23 PHF5A PHLDA3 PIGS PIGT PIGU PITPNA PKM PKN1 PLA2G10 PLBD2 PLD3 PLEKHM2 PLIN3 PLK1 PLOD1 PLOD3 PLPP1 PLTP PLXND1 PNISR PNMA1 PNN PNP PODN POLD1 POLD2 POLDIP2 POLDIP3 POLR2A POLR2C POLR2E POLRMT POMGNT2 POP7 POR PPIB PPIG PPIL1 PPM1G PPP1CA PPP1CB PPP1R11 PPP1R18 PPP2CB PPP2R1A PPP2R5D PPP3CA PPP4C PPP5C PPP6R1 PPT1 PRADC1 PRDX2 PREB PRELID1 PRMT1 PRMT2IP PRMT5 PROX1 PRPF19 PRPF38B PRPF8 PRR12 PRR13 PRR7 PRRC2A PRRC2B PRRC2C PRRG4 PSAP PSAT1 PSENEN PSKH1 PSMA1 PSMB10 PSMB2 PSMB5 PSMB6 PSMB7 PSMC3 PSMC4 PSMD1 PSMD2 PSMD8 PSME1 PSME2 PSME3 PSPH PTBP1 PTGFRN PTMS PTPA PTPN1 PTPRA PTPRH PTTG1IP PUF60 PYCR1 PYGO2 QARS1 R3HDM4 RAB13 RAB1B RAB35 RAB5C RAB5IF RAB6A RACGAP1 RACK1 RAD23A RAD23B RALY RAN RANBP1 RAPGEF1 RARRES2 RAVER1 RBM10 RBM15B RBM25 RBM26 RBM38 RBM39 RBM42 RBM47 RBM6 RBMX2 RCC1 RCC2 RCN3 RELB REPIN1 REXO4 RFC2 RFXANK RGS19 RHBDD2 RHNO1 RHOA RHOG RHOU RIC8A RIDA RIOK3 RITA1 RNASE6 RNF167 RNF187 RNF19A RNF19B RNF26 RNF40 RNF5 RNH1 RNPS1 ROCK1 RPA1 RPA2 RPL10A RPL13 RPL18A RPL22 RPL23A RPL3 RPL31 RPL34 RPL39 RPL4 RPL41 RPLP0 RPN1 RPN2 RPP25 RPS15 RPS2 RPS3A RPS5 RPS6KA1 RPS6KA4 RPS9 RPSA RPUSD1 RRAGA RRM1 RRP1B RRP9 RSRP1 RTCB RTF1 RTL6 RUVBL2 S100P SAE1 SAMD1 SAMD4B SAPCD2 SARS1 SAT1 SBF1 SBNO2 SCAMP2 SCAMP4 SCAP SCARB1 SCARF2 SCP2 SCX SDC3 SDF2L1 SDF4 SDHAF1 SDHC SDHD SEC23B SEC24C SEC61A1 SEC62 SEC63 SECTM1 SELENON SELENOP SELPLG SEPHS1 SEPTIN9 SERBP1 SERPINF1 SERPING1 SERPINH1 SESN2 SF1 SF3A1 SF3A2 SF3B1 SF3B3 SF3B5 SFRP4 SFT2D1 SGPL1 SGTA SH3GL1 SHC1 SHISA5 SHKBP1 SHMT2 SIGMAR1 SIRPA SKI SLC10A3 SLC16A3 SLC16A5 SLC1A5 SLC25A11 SLC25A3 SLC25A37 SLC25A39 SLC25A6 SLC27A4 SLC29A1 SLC2A1 SLC2A4RG SLC35A4 SLC4A2 SLC52A2 SLC61A1 SLC7A8 SLPI SLTM SLX9 SMARCC1 SMARCD1 SMARCD2 SMC1A SMG5 SMIM26 SMPD1 SND1 SNRPA SNRPB2 SNRPC SNRPG SNX12 SNX17 SP5 SPARC SPI1 SPINT2 SPON2 SPRYD3 SPSB1 SQSTM1 SRRM1 SRRM2 SRSF11 SRSF2 SRSF5 SRSF6 SRSF9 SSBP4 SSNA1 SSRP1 ST13 ST6GALNAC4 STARD7 STIP1 STK38 STOML2 STRAP STRN4 STT3A STUB1 STX16 SULT1C2 SUMF2 SUMO3 SUN2 SURF4 SYF2 SYK SYNGR2 SZRD1 TADA3 TAF1D TAGLN2 TAP1 TBC1D16 TCEAL9 TCF20 TCF3 TCN2 TCTN3 TEAD2 TEAD4 TFDP1 TFE3 TGFB1 TGFBI THAP11 THAP4 THBS2 THEM6 THOC2 THY1 TIA1 TIMELESS TIMM13 TIMM17B TINF2 TK1 TKT TLE5 TM4SF1 TM4SF20 TM7SF3 TMA7 TMC5 TMED2 TMED9 TMEM106C TMEM109 TMEM115 TMEM119 TMEM126A TMEM140 TMEM147 TMEM161A TMEM179B TMEM181 TMEM183A TMEM184B TMEM203 TMEM250 TMEM259 TMEM51 TMEM87B TMEM9 TMEM97 TMEM98 TMSB4X TMUB1 TNFAIP1 TNFRSF12A TNFRSF1A TNFRSF1B TNPO3 TNS3 TOB1 TOB2 TOMM22 TOMM40 TOR3A TP53INP1 TPD52 TPI1 TPM3 TPT1 TRABD TRAF7 TRAP1 TRAPPC1 TREM2 TRIM28 TRIM31 TRIM8 TRPC4AP TSC22D4 TSPAN8 TSR3 TTLL12 TTYH3 TUBA1B TUBA1C TUBA3C TUBB TUBB4B TUBG1 TUFM TXLNA TXN2 TYMP TYROBP U2AF2 UBA1 UBA2 UBA52 UBALD2 UBAP1 UBE2L3 UBE2L6 UBE2M UBE2N UBE2S UBE2Z UBL3 UBL4A UBL7 UBQLN1 UBQLN4 UBTF UBXN4 UNG UPF1 UPF2 UPF3B UQCRB UQCRC1 URM1 USF2 USP22 USP5 VAMP2 VAMP3 VARS1 VASN VASP VAT1 VCAN VCP VGLL4 VKORC1L1 VMP1 VPS25 VPS29 VPS51 VSIG4 WARS1 WASF2 WBP11 WBP4 WDR1 WDR18 WDR5 WDR82 WSB1 WSB2 XAB2 XRCC5 XRCC6 YBX1 YDJC YIF1B YIPF2 YIPF3 YTHDF2 YWHAB YWHAG YWHAH YWHAQ ZBED1 ZC3H13 ZC3H15 ZC3H7B ZDHHC12 ZFAND3 ZMAT2 ZNF282 ZNF385A ZNF598 ZNF622 ZNF664 ZNF672 ZNF768 ZNF787 ZNRF3 ZRANB2 ZRSR2 ZYX
